Paper: PMC5461645
Source: Rummagene, which extracts columns of genes from supplementary tables. Genes are given as human symbols even where the study used another organism, and not in the table's order.

Column: PRP2-5-e00285-s001.xls-Supplementary_table_3a-Supplementary_Table_3a_List_of_genes_with_hypermethylation_and_lower_expression_in_K562_MX2_cells
Caption: Table S1. Methylation profile of K562/P and K562/MX2 cells. Table S2. Gene expression profile of K562/P and K562/MX2 cells. Table S3. (A) List of genes with hypermethylation and lower expression in K562/MX2 cells. (B) List of genes with hypermethylation and higher expression in K562/MX2 cells. (C) List of genes with hypermethylation and higher expression in K562/MX2 cells. (D) List of genes with hypomethylation and lower expression in K562/MX2 cells. Table S4. List of genes for Gene Ontology analysis. (B) Gene Ontology results and gene list  Click here for additional data file
Genes (322): HSD17B7, PRSS22, NSD2, CRYBA2, ZNF541, ACCS, ZNF35, SYTL4, IL4I1, CRHR2, RPP21, NOS1, NANOS1, ADCY6, PSTPIP1, CTRC, MAGEB2, SEMA4G, B9D1, PLCD1, HNF1A, PARVB, KCNG1, C11orf16, PRXL2A, GSTA5, CHAD, FFAR3, PVRIG, PLCB2, CARD9, SLC44A2, NMUR1, LYPD3, SURF2, SLC11A1, SPN, HCLS1, ATP6V0C, MYL4, S100A16, SLC2A5, AVP, ARHGDIG, PNPLA5, HLA-B, PAX8, MNX1, SYNE3, LCP1, TRIM10, CXCR5, HLA-A, GSX1, SYTL1, AMIGO2, IFNL2, FUT3, HMGA1, MICU3, GFRA2, NUPR1, F2RL3, KLK9, HLA-G, CD53, LRRC39, PIK3C2B, CYP2F1, FBLN2, FGD2, LGALS9, TTYH1, ZNF544, SEMA7A, FCGBP, CD84, SSX2, PRSS21, CAPG, PEX7, GBP4, FCGRT, HP, CHCHD6, ABHD16B, PLEKHG5, DHX58, CD52, UBTD1, RASL12, MPZL3, HTR1B, MPI, IGDCC3, CKMT1A, PAX6, SELPLG, MAMDC2, TMEM243, UNC13D, ALDOB, LZTFL1, L3MBTL1, GAD1, COMT, CCDC177, KRT76, SULT1A1, CHRNA4, MRPS33, GINS1, STK38, AKR1B1, OXER1, LRRC2, LGALS9B, GHSR, COL9A3, TMC8, MAG, SULT1A2, AARSD1, GNAS, HEBP1, TNFRSF14, HRC, SCAP, SLC39A7, ALAS2, NCKAP1L, HPR, SC5D, SP140, ZCCHC9, LRRC56, LPXN, KDF1, RSPH14, CA9, SH2D2A, VAMP8, KEL, WHR1, GPR31, ATP2B3, TMEM151A, PPP1R16B, DLG3, CFP, IFITM2, ENTPD2, ACVR1C, MT1G, PRR15, C1orf116, UBXN10, EMILIN3, NEUROD2, ARHGEF1, C3, PRSS16, RNF2, CCDC88B, HAP1, GPR42, CPNE5, PRSS8, SHISA4, PRPF40B, MT1M, HEPH, CNN1, H2AC1, SP110, RASGEF1A, CD44, DDX19B, PLA2G3, ANGPTL6, ARHGEF19, TNFRSF8, PTH2, PNMT, ANO7, ARAP3, GPC2, GFRA4, BSG, MS4A4A, ZNF254, GPD1, FAM124B, RTL8C, GRB7, GSTM2, TSPAN32, NRTN, TOR2A, TRIM63, CNIH2, HAMP, LGALS9C, BATF2, ALDH5A1, ISLR, MT1E, GNG13, CKMT1B, RNF113B, DBI, HEYL, ACER1, FERMT3, NTN3, PIPOX, ZNF280A, RORC, LAMB1, TEKT4, CCDC183, PROP1, FBXO27, TNXB, IFNL3, BAD, LCE3A, ZDHHC24, ARHGAP4, CD248, ZNF551, GSTA1, RIMKLA, XYLT2, B3GNT8, TLCD3B, VCAN, PLAU, CD83, ACSS1, ST3GAL1, CYTIP, MTERF1, GFRA3, NUP210, NKX2-8, NOP53, CCL21, GSTA2, PTCRA, TAMALIN, GNAZ, TMSB4X, CABP7, DEF6, SPON2, C14orf93, PNMA3, TYROBP, SMO, SFTPC, LAPTM5, COX6A2, ADSS1, POPDC3, ICAM3, NOXA1, CTSZ, PREPL, LENG9, RHOH, COLEC11, CACNA1A, SH3BP5, CCDC80, TCL1A, MAGI2, MSI2, CRABP2, SYNGR3, KLRC3, DOK3, S100A1, MOSMO, MRPL28, ACY1, ACSF2, RILPL2, IGFBP4, GPR156, FBXO25, CBFA2T3, ARHGDIB, STOM, LMOD1, GPNMB, PACSIN1, LRP3, ITGB1BP2, LIPE, GMFG, LVRN, TFF1, MT1HL1, FUT5, TNNI3, APOE, CD3D, ARMCX5, SQOR, GLRX, DOC2A, ECHDC3, SNCG, DTNBP1, CTAG1B, CLTRN, STARD8, CLGN, SASH1, COG2, CTAG1A

Column: PRP2-5-e00285-s001.xls-Supplementary_table_3b-Supplementary_Table_3b_List_of_genes_with_hypermethylation_and_higher_expression_in_K562_MX2_cells
Genes (166): ANKRD40CL, SLC22A7, KCNQ5, AGPAT4, LTB4R, SPINK4, FBXL16, HSP90AB1, ZNF585B, CA1, RAI14, TSPOAP1, CLEC18C, HYI, COL6A1, LYG1, TPM2, IRX4, RPH3AL, MTMR11, ETS2, MINDY1, ATP1A4, RAET1G, PPY, GSDMB, ARC, FAM91A1, LSMEM1, CLEC18B, RASD2, IL15RA, PYROXD2, COL15A1, KCNMB4, EVX1, ANGPTL4, CYP3A5, ADGRL2, TP53I11, SLC13A2, CTSK, ULBP2, THEM5, CCDC74A, IL1R2, RAET1L, STK32C, UCN2, ITPRIP, ATF3, SPATA20, ICAM2, LGALS3, ZDHHC11, ZNF585A, LAT2, LHFPL2, ILDR1, PRPH2, C1S, SLC45A3, CNTROB, GPR19, ECM1, PRDM12, INHBE, ELF3, ATP6V1E2, UBE2Q2, ADORA2A, ZBTB46, RAB15, PIK3R1, PLXNB1, GABRG2, SEZ6L2, FABP6, CDC42EP5, ADPRHL1, EBI3, STON1-GTF2A1L, ISG20, KCTD17, EPB41L1, ANXA4, LILRB3, SIRPA, SLC37A1, ZNF177, NLGN2, NEURL1, STON1, COL7A1, SPINK5, ASAP1, CHRNB1, POLR3C, C8orf76, CAMKK1, SNX33, SORBS3, ADM, IL27RA, TCP10L, PDLIM2, RIN1, PTPRR, CEBPG, CAMK1, SLC1A4, NOXO1, MC1R, CYP27B1, IGDCC4, AGPAT2, DNAH8, RUFY3, NEB, FOXN1, GRAP2, NR4A1, AQP10, ASS1, LOC102724197, PMP22, DLGAP4, AIF1L, CCDC74B, KRTDAP, ZG16B, SGPP1, FABP3, SCARF2, FAM180A, CTAGE1, SYN1, GGTLC1, LGALS7, PAQR6, HPGD, NOTCH2, VASH1, DYRK4, MAGEA1, PRODH2, IRX3, HOMER3, POLR3H, UBA1, ACTN3, HSD17B1, POPDC1, TRAF1, ACADVL, IL32, PRDM2, MAPK8IP2, CLEC18A, CDC37L1, GALNT1, LGI3, LPAR5, SLC6A13, GNB5, LANCL3

Column: PRP2-5-e00285-s001.xls-Supplementary_table_3c-Supplementary_Table_3c_List_of_genes_with_hypomethylation_and_higher_expression_in_K562_MX2_cells
Genes (69): CLIP1, DTNB, HSPBAP1, ONECUT1, GABARAP, IMPACT, ACYP2, SLC75A1, MIA2, KANK1, CGA, NOC2L, IFT22, ZNF266, BCOR, DHDDS, WWC3, KIT, ENPP3, APBA3, PRKAG2, PBRM1, CHRD, L2HGDH, APBB2, NINL, ELOVL1, PTK7, PLOD2, NSA2, MYO18B, NAF1, LATS2, CATSPER2, DDX31, ABRAXAS2, TUBB6, PVR, SLC52A2, IFT27, EIF3E, PIK3C3, SMAD1, MOB3A, TLCD3A, TBC1D19, MID1, ENTPD3, TMEM132A, ZFP69B, AIFM1, FOXC1, AKR1C3, CXCR4, SLC27A6, CAMK2N1, BMS1, ADAM19, PMAIP1, SPRR2D, RELN, SLC26A11, FOXC2, CPNE8, ATP8B2, RBM41, FAM174A, FAM120C, ZNF396

Column: PRP2-5-e00285-s001.xls-Supplementary_table_3d-Supplementary_Table_3d_List_of_genes_with_hypomethylation_and_lower_expression_in_K562_MX2_cells
Genes (58): KIR2DS2, GP1BB, RANBP1, ANP32D, CRYBB3, SULT1A4, PRSS2, BCAS4, ZNF230, COASY, GAS2, CASP4, NCOR2, SYNE3, REPIN1, SLAMF9, TRPV5, PAPPA, PANX3, LIFR, APLF, ADA, LAMB3, HSD17B8, KALRN, KIR3DL1, CASP5, MME, CYB5A, DDX28, ARB2A, PRSS3, SLC39A11, SULT1A3, ALKBH3, TFB1M, ZC4H2, FGB, TRMU, KRT38, SH3TC1, SRI, CELF2, SOX3, SNRNP25, PROKR1, ZNF280B, RYBP, DUS4L, SAMD10, THYN1, IL10RA, RPL18, SPRR1A, MUC4, CLTCL1, TSHB, ZNF362

Column: PRP2-5-e00285-s001.xls-Supplementary_table_4a-Supplementary_Table_4a_List_of_genes_for_Gene_Ontology_analysis
Genes (614): C1orf116, IL15RA, SHISA4, CRYBA2, ANGPTL6, LAMB1, SPINK4, DDX31, PRSS3, SH3BP5, MID1, NUP210, HP, GABARAP, SRI, SNRNP25, LGALS9B, PDLIM2, RPL18, SURF2, DEF6, SNCG, AIF1L, PAX8, TNFRSF14, FBXL16, HSD17B7, SLC45A3, C8orf76, TRAF1, NEUROD2, PRSS8, PRSS16, GBP4, NCKAP1L, CDC42EP5, CXCR4, GRAP2, LYG1, SPRR2D, SC5D, SLC37A1, PROP1, LHFPL2, PIPOX, MICU3, IL32, UCN2, HEPH, GABRG2, ACCS, CYB5A, GHSR, ALAS2, IGFBP4, CEBPG, SEMA4G, ARB2A, SULT1A4, MUC4, RTL8C, HNF1A, MT1E, HOMER3, ZNF541, IGDCC3, KDF1, RNF2, RASL12, PSTPIP1, ETS2, COL15A1, MOB3A, L3MBTL1, TCP10L, NOS1, ZNF230, NSA2, FCGRT, FBXO25, GPR31, NRTN, UBTD1, ZBTB46, HAP1, F2RL3, XYLT2, RAET1G, SLC75A1, TFF1, NKX2-8, IL1R2, ELF3, ZC4H2, CXCR5, ANP32D, ZNF280B, HSPBAP1, MOSMO, CAMK2N1, THYN1, FUT3, ZNF396, BMS1, SPON2, CA9, DTNB, CHRD, PLXNB1, FAM174A, SCAP, ITPRIP, CYP3A5, AGPAT2, STOM, SLC26A11, ARC, SLC52A2, ZNF362, DHX58, PRKAG2, ALDOB, ADA, CD53, ARHGEF1, LYPD3, HSP90AB1, SLC39A11, MRPL28, PRPF40B, FOXN1, B9D1, SGPP1, ZNF35, CACNA1A, TAMALIN, CLEC18B, ANO7, PRDM2, ADCY6, SLC44A2, MAGI2, FGD2, TNXB, GINS1, DLGAP4, RORC, ZNF585B, ATP2B3, TSPAN32, MME, ST3GAL1, ATF3, BAD, CLEC18C, ZFP69B, CBFA2T3, PANX3, LILRB3, GPNMB, RPH3AL, IL10RA, GSTA5, SLC6A13, ENTPD3, ADORA2A, PVRIG, PYROXD2, ARMCX5, NEURL1, IMPACT, BCOR, CA1, HPGD, IFT27, PTH2, GMFG, CTSK, NOTCH2, SORBS3, FOXC1, COG2, LRP3, MTMR11, EPB41L1, SULT1A3, STARD8, RUFY3, CYP27B1, BCAS4, EBI3, RAET1L, UBA1, PIK3R1, APOE, ACYP2, GPR156, DLG3, ATP8B2, NINL, GALNT1, APBA3, TP53I11, TEKT4, ISLR, SPATA20, LCE3A, SULT1A2, PIK3C3, HYI, PRDM12, KCNQ5, NR4A1, PMAIP1, CARD9, COMT, LGALS9C, VCAN, TRIM63, CRHR2, REPIN1, SMAD1, COX6A2, POPDC3, PBRM1, ALKBH3, CASP5, SP110, H2AC1, GPD1, SYTL1, CRYBB3, LPXN, FUT5, SELPLG, MYL4, ACER1, PREPL, VASH1, ADM, NSD2, LENG9, MT1G, KCTD17, ZNF266, SULT1A1, LRRC39, RIMKLA, PIK3C2B, SQOR, PTK7, CLTRN, SH2D2A, COL9A3, TBC1D19, AVP, VAMP8, PNMT, NOP53, CKMT1A, DOC2A, SLC27A6, CLIP1, SYNE3, ILDR1, UNC13D, HEBP1, CD83, CPNE5, CD84, CTAGE1, ARHGAP4, KCNG1, GFRA4, MT1M, RAB15, STON1, ABHD16B, FBXO27, TMEM243, ALDH5A1, PAPPA, PTPRR, FAM120C, CRABP2, PRSS22, CNIH2, SEMA7A, LGALS9, HLA-A, AKR1B1, PTCRA, KLK9, IGDCC4, S100A1, CCL21, SFTPC, C14orf93, RHOH, PRPH2, FOXC2, RYBP, CGA, KRT38, GGTLC1, ATP1A4, SPN, EIF3E, LAPTM5, DNAH8, IFT22, CDC37L1, CTSZ, SIRPA, GPC2, IL27RA, PLEKHG5, KLRC3, EVX1, PRODH2, RNF113B, MRPS33, HAMP, LSMEM1, RASGEF1A, LCP1, MS4A4A, GNAS, C11orf16, FERMT3, CCDC88B, DBI, NCOR2, SYTL4, LIFR, HLA-B, CTRC, LAMB3, HTR1B, ARHGDIB, FABP3, CHRNA4, CYTIP, NAF1, HEYL, ZNF254, DDX28, TCL1A, UBXN10, PPP1R16B, NANOS1, PARVB, FAM91A1, AARSD1, ACVR1C, TTYH1, FGB, FAM180A, HPR, APBB2, ATP6V0C, GLRX, ARHGDIG, NMUR1, NUPR1, ENPP3, TMSB4X, KIR3DL1, GSTA2, FAM124B, ZDHHC24, IFITM2, ACSS1, DTNBP1, STK38, RSPH14, ABRAXAS2, ENTPD2, MNX1, ADPRHL1, GSX1, ULBP2, SLC39A7, LMOD1, HMGA1, SNX33, LRRC56, SLC13A2, TMC8, CAMK1, CYP2F1, PLCD1, ACSF2, TOR2A, PNMA3, LGI3, KCNMB4, EMILIN3, CD248, GAS2, ELOVL1, SLC1A4, COL7A1, DOK3, PLA2G3, SASH1, ADAM19, TNFRSF8, COL6A1, ANKRD40CL, SYNGR3, TMEM132A, WHR1, IRX4, IFNL3, CPNE8, GRB7, LATS2, CTAG1B, AIFM1, MAMDC2, TRMU, KRT76, CHRNB1, TNNI3, LGALS3, PEX7, ISG20, ADGRL2, LGALS7, CCDC74A, C1S, CCDC177, STON1-GTF2A1L, DHDDS, ANGPTL4, CNN1, AMIGO2, CD3D, NOXO1, CFP, ECHDC3, MAGEB2, SSX2, POPDC1, HLA-G, PNPLA5, KIR2DS2, NEB, PRR15, GSDMB, SPINK5, LZTFL1, C3, NLGN2, SLC11A1, NOC2L, GAD1, ICAM2, THEM5, COASY, MINDY1, LTB4R, HCLS1, CLEC18A, RPP21, ACTN3, GPR42, AKR1C3, PACSIN1, FABP6, GNAZ, SLAMF9, CNTROB, ZDHHC11, LOC102724197, HRC, SPRR1A, AGPAT4, NTN3, FBLN2, PMP22, TPM2, TFB1M, SEZ6L2, LVRN, SMO, CELF2, CD52, TLCD3A, LRRC2, MTERF1, RAI14, OXER1, ATP6V1E2, LANCL3, DUS4L, ZG16B, CTAG1A, CHAD, ANXA4, RANBP1, LAT2, MSI2, KIT, KALRN, ZNF280A, CLTCL1, NOXA1, PLCB2, ITGB1BP2, ECM1, GSTA1, ZNF551, HSD17B8, TLCD3B, PPY, ZNF544, CKMT1B, CATSPER2, MAG, ONECUT1, TUBB6, PLOD2, FFAR3, LPAR5, ACY1, SOX3, MAPK8IP2, CCDC183, CHCHD6, INHBE, KEL, SLC22A7, IL4I1, RIN1, CCDC80, DYRK4, WWC3, GNG13, CASP4, RBM41, CABP7, UBE2Q2, MAGEA1, RASD2, COLEC11, POLR3H, ACADVL, SP140, CAPG, CD44, FCGBP, PAQR6, TRPV5, KANK1, TMEM151A, PVR, RELN, IRX3, S100A16, KRTDAP, PRSS2, ICAM3, PRSS21, GSTM2, CCDC74B, ZNF177, MPI, PLAU, AQP10, MYO18B, L2HGDH, GPR19, IFNL2, TSPOAP1, MPZL3, GNB5, MC1R, SYN1, MIA2, ARAP3, B3GNT8, PROKR1, ZCCHC9, PRXL2A, ASS1, LIPE, TSHB, APLF, BSG, GFRA3, TRIM10, CAMKK1, RILPL2, ARHGEF19, GFRA2, GP1BB, DDX19B, POLR3C, CLGN, SAMD10, HSD17B1, TYROBP, SLC2A5, SCARF2, ADSS1, MT1HL1, ZNF585A, STK32C, PAX6, BATF2, ASAP1, SH3TC1
